Paper: PMC9972174
Source: Rummagene, which extracts columns of genes from supplementary tables. Genes are given as human symbols even where the study used another organism, and not in the table's order.

Column: CAM4-12-4405-s004.docx-0-Unnamed_0
Caption: to knock down gene expression in PC cells; their sequences are shown in Table **S1**  Table S1  Click here for additional data file
Genes (11): CLCN1, CFAP141, IGF2BP2, B3GNT6, IGF2BP3, HMGA2, ACTB, MOGAT3, DHRS9, ALPP, CCL25
